Paper: PMC6193945 (part 3 of 3)
Gene lists read by software from the paper's tables and supplementary files (Rummagene). Names were converted to human gene symbols, whatever the organism studied; row order is not kept.

Column: 41388_2018_357_MOESM4_ESM.xlsx-10D-Unnamed_5
Caption: Supplementary Dataset 1
Genes (12): XAGE1B, TSPY3, CSAG2, SPANXD, XAGE3, SPANXB1, CT45A3, CTAGE1, TSPY1, PAGE5, CTAG2, XAGE2

Column: 41388_2018_Article_357.nxml--Gene_ID
Caption: (Premium Tissue). In addition, because many CT-genes are known to be expressed in trophoblasts [2**3**]  GC-genes whose restricted expression in non-cancerous tissues is validated on the protein levelAKAP3CTCFLDMC1DPEP3DPPA4FATE1HDGFL1HORMAD1HSPA1LKIAA1210LIN28BLRRC37A2LUZP4MAGEA4MAGEB1PAPPAPAPPA2PRSS21RBMXL2RIMBP3SGOL2SMC1BSTK31SUV39H2SYCP3TKTL1TPTE
Genes (27): CTCFL, FATE1, SGO2, STK31, KIAA1210, SUV39H2, PAPPA, HORMAD1, RBMXL2, HSPA1L, MAGEA4, LUZP4, LIN28B, SMC1B, RIMBP3, DPPA4, PRSS21, SYCP3, DPEP3, LRRC37A2, HDGFL1, AKAP3, PAPPA2, TPTE, DMC1, MAGEB1, TKTL1
